Paper: PMC10651680
Source: Rummagene, which extracts columns of genes from supplementary tables. Genes are given as human symbols even where the study used another organism, and not in the table's order.

Column: mmc3.xlsx-IPA_-_Upstream_Regulators-Upstream_Regulator
Caption: See also Tables S1 and **S2**  Table S2. Functional analysis for the global effect of EGFR activation on VSMC, related to Figures 1 and 3Output of the GO term enrichment and IPA analyses for the genes regulated by EGFR activation, when considering all VSMC samples indifferently. The results of the GO term enrichment analysis correspond to the heatmap in Figure 1C. Significant values (log(p-value) ≥ 2 and E ≥ 3) are highlighted. The IPA analyses was based on the total list of regulated genes and the activation Z-scores were calculated based on the log2 fold changes
Genes (124): TCF4, INHA, PRKCD, EFNA1, CTNNB1, SOX1, MAPK9, TLR3, ELK1, MEOX2, PPARG, SYK, BMP10, NR4A3, S100A9, GDNF, MAPK7, NTRK2, LEP, MAP3K14, E2F1, TP63, INS, SP110, TREM1, MET, ERBB2, PTH, PDGFB, BMP6, RUNX2, TLR9, FOXM1, SOX3, ITGB2, S100A8, CD36, FGF7, PRKCE, GMNN, NRG1, REST, ID2, POU4F1, STING1, BDNF, FGF1, VEGFA, SRC, STAT5B, RET, TLR2, TGFBR1, HMGB1, ADCYAP1, RBPJ, EGR1, CBX7, JUNB, EGFR, CD28, ILF3, EGF, RUNX1, SNAI2, FGF2, REL, ENG, MYC, FOS, RB1, MYOD1, YBX1, BTG2, CHUK, EFNA3, IGF1, EFNA2, MAP3K8, MYOCD, WBP2, CIC, FHL2, MAPK3, FOXF2, TLR4, PROX1, ISL1, TSC22D3, PPRC1, HLX, HBEGF, COL18A1, MAPK1, MED28, NGF, NANOG, RAF1, KLF6, JAG1, TICAM1, FGF8, F3, PRDM1, IKBKB, TFEB, NUPR1, EFNA4, SMARCA4, JUN, CCN1, POU5F1, TCF7L2, HGF, SPRY2, EN1, HFE, NPM1, MAVS, ERG, EFNA5, CDKN1A, EPAS1, FOSL1
